Gene lists read by software from the paper's tables and supplementary files (Rummagene). Names were converted to human gene symbols, whatever the organism studied; row order is not kept.

Genes (5): EFNA5 EPB41L4A ID4 SLCO4C1 ST8SIA4
Column: animals-15-01094.nxml-Table_1-Nearest_Gene

Paper: PMC12024236
